Gene lists read by software from the paper's tables and supplementary files (Rummagene). Names were converted to human gene symbols, whatever the organism studied; row order is not kept.

Genes (10): ATF3 DUSP1 EGR1 FOS FOSB IL6 JUN JUNB PTGS2 ZFP36
Column: DataSheet1.docx-1-Gene_1
Caption: Click here for additional data file

Paper: PMC9714559
